Paper: PMC6292408
Source: Rummagene, which extracts columns of genes from supplementary tables. Genes are given as human symbols even where the study used another organism, and not in the table's order.

Column: ott-11-8901.nxml--Gene_name
Caption: for prostate cancer and might kill cancer cells via inactivation of cell growth-associated proteins. **Table 1**  Targets of genistein identified in DrugBankESR2TOP2APTK2BNCOA1ESR1NCOA2ESRRAESRRBNR1I2AKT1GPER1CYP1B1SHBG
Genes (13): AKT1, TOP2A, NCOA1, ESRRB, NR1I2, CYP1B1, GPER1, PTK2B, SHBG, ESR1, ESR2, NCOA2, ESRRA
